Paper: PMC12768939
Gene lists read by software from the paper's tables and supplementary files (Rummagene). Names were converted to human gene symbols, whatever the organism studied; row order is not kept.

Column: main.nxml-Table_1-gene_name
Genes (7): AKT1 CASP1 GAPDH GSDMD NLRP3 PIK3CA RELA
